Paper: PMC5132273
Source: Rummagene, which extracts columns of genes from supplementary tables. Genes are given as human symbols even where the study used another organism, and not in the table's order.

Column: CAS-107-1667-s002.xlsx-Table_S1-Unnamed_1
Caption: Table S1. Primer sequence for next‐generation DNA sequencing  Click here for additional data file
Genes (5): FGFR1, FGFR2, FGFR3, FGFR4, TERT
